Gene lists read by software from the paper's tables and supplementary files (Rummagene). Names were converted to human gene symbols, whatever the organism studied; row order is not kept.

Genes (8): MX1, GBP1, RPL4, ICAM1, GBP2, MX2, VCAM1, IL4
Column: animals-13-01908.pdf-0-Unnamed_0

Paper: PMC10295229
